Paper: PMC10604446 (part 3 of 13)
Gene lists read by software from the paper's tables and supplementary files (Rummagene). Names were converted to human gene symbols, whatever the organism studied; row order is not kept.

Column: 12864_2023_9756_MOESM4_ESM.xlsx-S12_LIHC-GENEID
Caption: observed patterns, we performed cancer-specific functional enrichment analyses for the downregulated Tissue-Specific DEGs (Figure **S4**)  Supplementary Material 4
Genes (2352): A1BG, A1CF, AADAT, ABAT, ABCA3, ABCA8, ABCC10, ABCC4, ABCC5, ABCC9, ABHD6, ABLIM2, ABLIM3, ACAA1, ACAA2, ACACB, ACAD11, ACADL, ACADM, ACADS, ACADSB, ACAN, ACAT1, ACBD6, ACOT12, ACOT2, ACOX2, ACSL1, ACSL4, ACSL6, ACSM2A, ACSM3, ACSM5, ACTG2, ACTN2, ACVR1C, ACYP1, ADAM12, ADAM15, ADAM22, ADAM23, ADAMTS1, ADAMTS13, ADAMTS14, ADAMTS16, ADAMTSL2, ADCY6, ADGRA3, ADGRG1, ADGRG2, ADGRG5, ADGRG6, ADGRG7, ADGRL1, ADH1A, ADH1B, ADH1C, ADH4, ADH6, ADK, ADM, ADM2, ADORA1, ADRA1A, ADRA1B, ADRA2B, ADRA2C, ADRB2, AFM, AFP, AGL, AGPAT4, AGTR1, AGXT, AGXT2, AHNAK2, AIF1L, AIFM3, AJM1, AKR1B10, AKR1B15, AKR1C2, AKR1C3, AKR1D1, AKR7A3, ALAS1, ALB, ALDH1B1, ALDH2, ALDH3A1, ALDH4A1, ALDH6A1, ALDH8A1, ALDOA, ALDOB, ALKBH6, ALPK3, ALPL, ALS2CL, AMBP, AMDHD1, AMN, AMOTL2, ANG, ANGPTL1, ANGPTL3, ANGPTL6, ANK3, ANKRD1, ANKRD13B, ANKRD22, ANKRD29, ANKRD52, ANKRD65, ANKS1B, ANKS3, ANKS6, ANLN, ANO1, ANO9, ANTXR2, ANXA10, ANXA13, ANXA2, ANXA2R, AOC1, AOX1, AP1M2, AP5Z1, APC2, APCS, APLN, APLP1, APOA1, APOA5, APOBEC3B, APOC3, APOD, APOF, APOH, APOL1, APOL6, AQP3, AQP7, AQP8, AR, ARFGEF3, ARG1, ARG2, ARHGAP10, ARHGAP11A, ARHGAP20, ARHGAP22, ARHGAP28, ARHGAP33, ARHGAP39, ARHGAP4, ARHGEF11, ARHGEF16, ARHGEF2, ARHGEF26, ARHGEF37, ARHGEF39, ARID3A, ARID3C, ARK2C, ARL16, ARL2, ARL5B, ARMC9, ARNT2, ART4, ASB16, ASF1B, ASIC1, ASIC3, ASNS, ASPA, ASPDH, ASPG, ASPHD1, ASPM, ASPSCR1, ASRGL1, ASS1, ATAD2, ATAD3C, ATAD5, ATAT1, ATF3, ATF5, ATF7-NPFF, ATOH8, ATP10A, ATP11C, ATP1A2, ATP8B3, AURKA, AURKB, AVPI1, AVPR1A, AXIN2, AXL, AZGP1, B3GNT3, B3GNT5, B4GALNT1, B9D1, BACE2, BACH2, BAIAP2L2, BARD1, BATF, BBOX1, BCAN, BCAS1, BCAS4, BCAT1, BCHE, BCKDHB, BCL9, BCO2, BDH2, BDKRB2, BEND3, BEX2, BFSP1, BGN, BHLHE40, BHMT, BICD1, BICDL1, BIK, BIRC5, BKGD, BLM, BLNK, BLVRA, BMP4, BMP8B, BOP1, BORA, BPIFB2, BRCA2, BRICD5, BRIP1, BRME1, BRSK1, BSG, BSN, BSPRY, BTNL8, BUB1, BUB1B, C11orf96, C12orf75, C18orf54, C1QB, C1QC, C1QL1, C1QTNF1, C1QTNF3, C1QTNF6, C1R, C1RL, C1S, C1orf116, C1orf162, C1orf198, C1orf35, C20orf204, C21orf58, C21orf91, C3orf85, C4orf46, C5AR1, C5orf34, C6, C6orf132, C7, C8A, C8B, C8orf33, C9, C9orf152, CA12, CA2, CA5B, CA9, CABYR, CACNA1C, CACNB1, CACNB3, CACNG4, CAD, CAMK2B, CAMK2N2, CAMK4, CAND2, CAP2, CAPG, CAPN12, CARMIL3, CASQ2, CASS4, CASTOR2, CAT, CATSPER2, CAVIN3, CBFA2T2, CBFA2T3, CBLN1, CBR3, CBR4, CBX2, CBX8, CCBE1, CCDC102B, CCDC112, CCDC163, CCDC170, CCDC183, CCDC187, CCDC25, CCDC28B, CCDC3, CCDC34, CCDC38, CCDC71L, CCDC80, CCHCR1, CCL14, CCL2, CCL20, CCL25, CCL3, CCL4, CCN1, CCN3, CCNA2, CCNB1, CCNB2, CCNE1, CCNE2, CCNF, CCNO, CCNP, CCR1, CCSAP, CCT3, CD109, CD14, CD163, CD1D, CD200, CD226, CD24, CD244, CD274, CD300A, CD300E, CD302, CD34, CD4, CD5L, CD69, CD81, CDA, CDC20, CDC25A, CDC25B, CDC25C, CDC37L1, CDC45, CDC6, CDC7, CDCA2, CDCA3, CDCA4, CDCA5, CDCA7, CDCA8, CDH11, CDH13, CDH16, CDH19, CDH24, CDHR2, CDK1, CDK5R1, CDKN2A, CDKN2B, CDKN2C, CDKN3, CDNF, CDS1, CDT1, CELF5, CELSR3, CEMIP, CENPA, CENPE, CENPF, CENPH, CENPI, CENPK, CENPL, CENPM, CENPO, CENPP, CENPU, CENPW, CENPX, CEP131, CEP152, CEP250, CEP55, CEP72, CES3, CES5A, CETP, CFAP251, CFHR3, CFI, CFL2, CFP, CFTR, CGREF1, CHAF1A, CHAF1B, CHEK1, CHI3L1, CHKA, CHML, CHRM3, CHST1, CHST10, CHST4, CHST7, CHTF18, CIART, CIB2, CILP, CIP2A, CISH, CITED2, CKAP2, CKAP2L, CKB, CKLF, CKS1B, CKS2, CLDN15, CLDN4, CLGN, CLIC5, CLIC6, CLIP2, CLK2, CLN3, CLRN3, CLSPN, CLSTN2, CLTRN, CMBL, CMPK2, CMTM4, CMTM6, CNDP1, CNGA1, CNIH4, CNNM1, CNTN3, CNTN4, CNTNAP1, CNTNAP3B, COA6, COBLL1, COCH, COL15A1, COL1A1, COL1A2, COL21A1, COL4A1, COL4A2, COL4A5, COL5A3, COL7A1, COL8A1, COL9A2, COLEC10, COLEC11, COLEC12, COMP, COX4I2, COX6A2, COX7B2, COXFA4L2, COXFA4L3, CP, CPAP, CPB2, CPE, CPEB3, CPED1, CPLX1, CPLX2, CPN2, CPNE7, CPS1, CPT1B, CPT1C, CPT2, CPXM1, CR1, CRACDL, CRACR2B, CREB3L1, CRHBP, CRIP3, CRIPTO, CRISPLD2, CRLF1, CRP, CRYBG1, CRYBG2, CRYGS, CSF1R, CSKMT, CSMD1, CSMD2, CSPG4, CSPG5, CSRNP1, CTBS, CTHRC1, CTLA4, CTNNA3, CTNND2, CTSV, CUEDC1, CUL7, CXCL12, CXCL14, CXCL2, CYB561D1, CYP17A1, CYP1A2, CYP26A1, CYP27B1, CYP2A6, CYP2B6, CYP2C18, CYP2C8, CYP2C9, CYP2E1, CYP2J2, CYP39A1, CYP3A4, CYP3A43, CYP4A11, CYP4A22, CYP4F2, CYP4V2, CYP7A1, CYP8B1, DAGLA, DAO, DAPK2, DBF4B, DBH, DBN1, DBNDD1, DBT, DCAF13, DCDC2, DCN, DCST2, DCUN1D3, DCXR, DDIAS, DDR1, DDX11, DDX39A, DENND4B, DEPDC1, DEPDC1B, DEPDC7, DERL3, DGAT2, DHODH, DHTKD1, DHX34, DIAPH3, DIPK2B, DIRAS3, DISP2, DKK1, DKK3, DLC1, DLG2, DLG5, DLGAP5, DLK2, DMD, DMGDH, DMKN, DNA2, DNAH11, DNAH14, DNAH17, DNAH6, DNAJC12, DNAJC25, DNAJC6, DNASE1, DNASE1L3, DNM3, DNMT1, DNMT3A, DNMT3B, DOK7, DPF3, DPT, DPYD, DPYS, DRC10, DRC7, DSCC1, DSE, DSN1, DSTYK, DTL, DTNA, DTX1, DTYMK, DUOX1, DUOX2, DUSP1, DUSP10, DUSP5, DUSP6, DUSP9, DYDC2, DYNC1I1, E2F1, E2F2, E2F5, E2F7, E2F8, EBF1, EBF2, ECHS1, ECM1, ECT2, EDA2R, EDIL3, EDNRB, EEF1A2, EFHD1, EFNA3, EFNA4, EFNA5, EGLN3, EGR1, EGR2, EGR3, EHD3, EHF, EHHADH, EHMT2, EID2B, EIF4E3, EIF5A2, ELAPOR1, ELFN2, ELOVL7, EME1, EME2, EML6, EMX1, ENAH, ENO3, ENPEP, ENTPD2, ENTREP3, EPB41L4B, EPCAM, EPHA2, EPHB1, EPHB2, EPHX2, EPM2A, EPPK1, EPS8L3, ERCC6L, ERFE, ERICH5, ERLIN1, ERRFI1, ESCO2, ESM1, ESPL1, ESR1, ETFDH, ETFRF1, ETS2, ETV4, EVA1A, EXO1, EXOSC4, EXPH5, EZH2, F11, F13A1, F2RL3, F8, F9, FAAP24, FABP1, FABP4, FABP5, FAHD2A, FAM110C, FAM111B, FAM13A, FAM149A, FAM151A, FAM167B, FAM171A2, FAM171B, FAM180A, FAM222A, FAM229A, FAM241B, FAM3B, FAM50A, FAM78B, FANCC, FANCD2, FANCE, FANCG, FANCI, FAP, FAT4, FAXDC2, FBF1, FBLIM1, FBLL1, FBLN1, FBN3, FBP1, FBXL16, FBXL18, FBXL19, FBXL6, FBXO32, FBXO43, FCGBP, FCGR2B, FCGR3A, FCN1, FCN2, FCN3, FEN1, FERMT1, FERMT2, FETUB, FEZ1, FGA, FGB, FGD1, FGF12, FGF13, FGF19, FGG, FGL1, FGL2, FHDC1, FHL1, FHL2, FIGNL1, FITM1, FKBP10, FLNC, FLRT3, FLVCR1, FMO1, FMO3, FNDC1, FNDC10, FNDC4, FNIP2, FOLH1, FOS, FOSB, FOSL1, FOXD2, FOXF1, FOXK1, FOXM1, FOXN4, FOXO1, FOXP2, FOXQ1, FOXS1, FPR1, FRAS1, FREM2, FRMD3, FRMD4B, FRMD6, FRMPD1, FRZB, FSD1L, FSTL4, FTCD, FUT2, FXN, FXYD1, FXYD2, FXYD3, G0S2, G6PC1, G6PD, GABARAPL1, GABRD, GABRE, GADD45B, GADD45G, GAL3ST1, GAL3ST4, GALNT10, GAREM1, GAREM2, GAS1, GAS2L3, GASK1A, GATA3, GATD3, GATM, GBA1, GBP1, GBP2, GBP7, GC, GCDH, GCGR, GCH1, GCK, GCKR, GCNT3, GDAP1, GDPD1, GDPD3, GGT5, GHR, GINS1, GINS2, GINS3, GINS4, GIPC2, GJA5, GJB2, GJC1, GLA, GLDN, GLI1, GLI4, GLIS2, GLOD5, GLS, GLS2, GLT1D1, GLUD1, GLUL, GLYAT, GLYATL1, GMNN, GNA14, GNAL, GNAO1, GNAZ, GNE, GNG4, GNMT, GNPNAT1, GOLGA6L9, GOLGA7B, GOLGA8A, GOLGA8B, GOLM1, GOT1, GOT2, GPAA1, GPAT2, GPAT3, GPC3, GPC5, GPD1, GPHN, GPM6A, GPR137C, GPR146, GPR158, GPR161, GPR180, GPR35, GPR65, GPR88, GPRIN1, GPSM1, GPSM2, GPX8, GRAMD1A, GRAMD1B, GRAMD1C, GREB1, GREM2, GRHPR, GRID1, GRIN2B, GRIN2D, GSPT2, GSTA2, GSTA4, GSTM1, GSTM5, GSTZ1, GTF2IRD1, GTSE1, GUCY2C, GULP1, GYS2, H1-2, H2AC11, H2AC8, H2AX, H2AZ1, H2BC11, H2BC15, H3C10, H4C8, H4C9, HAAO, HABP2, HAGHL, HAMP, HAND2, HAO1, HAO2, HAPLN3, HBA2, HBB, HCN2, HDAC11, HELLS, HERC5, HES4, HES6, HEY1, HGF, HGFAC, HGH1, HHIP, HIC2, HID1, HIGD1B, HIVEP1, HJURP, HK2, HK3, HKDC1, HLA-DOB, HMCN2, HMGA1, HMGB2, HMGCL, HMGCS2, HMGN5, HMMR, HMOX1, HOGA1, HOMER3, HOPX, HOXA10, HOXA13, HOXA3, HOXD8, HOXD9, HP, HPGD, HPS5, HPX, HRCT1, HRG, HROB, HS3ST3B1, HSD17B13, HSD17B3, HSD17B6, HSF4, HSPB1, HSPB8, HTRA3, HUNK, ID1, ID2, IDNK, IDO2, IDUA, IER2, IFI27L1, IFIT1, IGF1, IGF2BP1, IGF2BP2, IGF2BP3, IGFALS, IGFBP1, IGFBP3, IGFBP4, IGSF1, IGSF3, IHH, IKBKE, IL17D, IL18R1, IL1B, IL1RAP, IL1RN, IL27, IL2RB, IL33, IL3RA, IL4I1, IL6ST, ILDR1, ILDR2, INAVA, INCENP, INHBA, INHBC, INKA1, INKA2, INMT, INPP5J, IQANK1, IQCC, IQCE, IQCH, IQGAP3, IRAK1, IRF8, IRX3, ISX, ITGA11, ITGA2, ITGA3, ITGA6, ITGA9, ITGAD, ITGB4, ITIH1, ITPKA, ITPR3, IVD, IYD, JAG2, JCAD, JCHAIN, JDP2, JPH1, JPT1, JRK, JUN, JUNB, KANK4, KAT2A, KAZALD1, KAZN, KBTBD11, KCND3, KCNIP3, KCNJ11, KCNJ14, KCNJ15, KCNJ4, KCNJ5, KCNMB3, KCNN2, KCNN3, KCTD17, KCTD7, KDELR3, KDM6B, KDM8, KHDC4, KHK, KIAA0040, KIAA1549, KIAA1614, KIF11, KIF14, KIF15, KIF18A, KIF18B, KIF20A, KIF21B, KIF23, KIF24, KIF26B, KIF2C, KIF4A, KIF7, KIFC1, KIFC2, KISS1, KITLG, KLC2, KLF10, KLF11, KLF13, KLF4, KLF6, KLF9, KLHDC7B, KLHL15, KLHL31, KLKB1, KLRD1, KMO, KMT5C, KNTC1, KPNA2, KPNA7, KRABD3, KRT17, KRT23, KRTCAP2, L3MBTL1, LAGE3, LAMA3, LAMA4, LAMB3, LAMC1, LAPTM4B, LARGE2, LARP1B, LCAT, LCN2, LDHD, LDLR, LDLRAD1, LEAP2, LECT2, LEF1, LGI2, LGR5, LHX2, LHX4, LIFR, LIG1, LILRA2, LILRA5, LILRB1, LILRB5, LIMK1, LIN9, LINGO1, LIPG, LMNB1, LMNB2, LMTK1, LMTK3, LOC102724428, LOC102724560, LOC400499, LONRF1, LOX, LOXL2, LOXL4, LPA, LPCAT1, LPIN2, LPL, LRAT, LRCOL1, LRG1, LRP12, LRP4, LRP8, LRRC1, LRRC14, LRRC37A3, LRRK2, LRRN2, LTBP2, LTK, LTO1, LY6E, LY6G5B, LYPD1, LYVE1, LYZ, LZTS1, MACIR, MAD2L1, MAFF, MAFG, MAGEA1, MAGEC2, MAMSTR, MAN1A1, MAN1C1, MAP1A, MAP1B, MAP2, MAP2K1, MAP2K3, MAP3K9, MAPK11, MAPK12, MAPK13, MAPK8IP2, MAPT, MARCO, MASP1, MAST1, MAST2, MAT1A, MBL2, MBNL2, MC1R, MCAM, MCC, MCHR1, MCL1, MCM10, MCM2, MCM3, MCM4, MCM5, MCM6, MCM7, MCM8, MCMDC2, MCTP1, MDFI, MDGA1, MDK, MECOM, MELK, MELTF, MEOX2, MEP1A, MESP1, MESP2, MEX3A, MFAP2, MFAP3L, MFAP4, MFGE8, MFSD2A, MFSD6, MGAT3, MGP, MICAL1, MICB, MIDEAS, MKI67, MLIP, MLLT11, MLYCD, MMAA, MMP1, MMP11, MMP14, MMP24, MMP9, MMRN1, MMS22L, MMUT, MND1, MNMIP1, MNS1, MOGAT2, MOGAT3, MPC1, MPDZ, MPEG1, MPP3, MPPED1, MPPED2, MPZ, MRAP2, MRAS, MRC1, MRO, MROH1, MROH6, MS4A6A, MS4A7, MSC, MSH2, MSH5, MSI1, MSRA, MST1, MST1R, MSTO1, MSX1, MT1A, MT1E, MT1F, MT1G, MT1H, MT1M, MT1X, MT2A, MTBP, MTCL2, MTFR2, MTHFD1, MTHFD1L, MTHFD2L, MTMR11, MTMR7, MTTP, MUC13, MUC5B, MXD3, MYBL1, MYBL2, MYC, MYCN, MYD88, MYEF2, MYH3, MYH4, MYO15B, MYO16, MYO19, MYO1A, MYO1B, MYO7B, MYOM2, MYRF, N4BP2L1, N4BP3, NAA40, NAAA, NAALADL1, NAALADL2, NADK2, NALF2, NAMPT, NANOS1, NAT1, NAT14, NAT2, NAT9, NAV3, NCAM1, NCAPD2, NCAPG, NCAPG2, NCAPH, NCKAP5, NCOA7, NCOR1, NDC80, NDRG1, NDRG2, NEB, NECAB3, NECTIN1, NEIL3, NEK2, NELFE, NES, NETO2, NEU1, NEURL3, NFAM1, NFATC4, NFE2L3, NFIL3, NGFR, NHSL3, NICOL1, NIPAL1, NKD1, NKX3-1, NMB, NME1, NNMT, NOAZFP, NOCT, NOL12, NOS2, NOTCH3, NOTUM, NOVA1, NOX4, NPM2, NPNT, NPTX2, NPY1R, NQO1, NR0B2, NR1I2, NR2C2AP, NR3C2, NR4A1, NR4A2, NR4A3, NR6A1, NRBF2, NRCAM, NRG1, NRG2, NRIP2, NRM, NRSN2, NRXN3, NSD2, NSMCE2, NSUN6, NT5DC2, NT5M, NTAQ1, NTM, NTN4, NUDT1, NUDT17, NUF2, NUGGC, NUPR1, NUSAP1, NXPH4, OAS2, OASL, OBSCN, OGDHL, OIP5, OIT3, OLFML2A, OLFML2B, OLFML3, OR2I1, ORC1, ORC6, ORM1, ORM2, OSBP2, OSBPL3, OTC, OTUB2, OTX1, OXCT1, P2RY13, P3H2, P3H4, P4HA2, PABPC1L, PACC1, PACSIN1, PAFAH1B3, PAIP2B, PAMR1, PANK1, PAPLN, PAQR4, PAQR5, PAQR6, PAQR8, PARM1, PARPBP, PAX8, PBK, PBLD, PCBP4, PCDH17, PCDH9, PCDHGA2, PCK1, PCK2, PCLAF, PCNA, PCNX2, PDCD1, PDCD1LG2, PDE11A, PDE2A, PDE4C, PDE6G, PDE7B, PDGFA, PDGFRA, PDGFRB, PDGFRL, PDK4, PDLIM5, PDLIM7, PDPN, PDX1, PDZK1IP1, PEA15, PEG10, PEG3, PELI2, PEMT, PEX11G, PFDN6, PFKFB2, PFKFB4, PFKP, PGAP4, PGBD1, PGC, PGGHG, PGLYRP2, PGM1, PGP, PHF19, PHGDH, PHLDA1, PHLDA3, PHLDB2, PHPT1, PHYHD1, PHYHIPL, PI15, PI3, PIEZO2, PIF1, PIGC, PIGU, PIGZ, PIK3C2G, PIK3R2, PIM1, PIMREG, PINK1, PITX1, PKDCC, PKIB, PKM, PKMYT1, PKN1, PKN3, PLA2G4C, PLA2G6, PLA2R1, PLAAT3, PLAC8, PLAG1, PLCB1, PLCB4, PLCD3, PLCH2, PLCXD3, PLEK2, PLEKHG2, PLEKHG4, PLEKHH1, PLEKHN1, PLG, PLGLB1, PLGLB2, PLIN1, PLIN2, PLK1, PLK3, PLK4, PLP2, PLPBP, PLPP2, PLPP3, PLPPR1, PLPPR2, PLSCR4, PLVAP, PLXDC1, PLXNA1, PLXNA3, PLXNB3, PLXNC1, PNMA3, PNPLA7, PNRC1, POC1A, PODXL, PODXL2, POF1B, POLA2, POLD1, POLE2, POLN, POLQ, PON1, PON3, POSTN, POU2AF3, POU5F1, PPARGC1A, PPM1K, PPOX, PPP1R16A, PPP1R1A, PPP1R35, PPP1R3B, PPP2R3B, PRAM1, PRC1, PRDM15, PRDM16, PRELP, PRG4, PRIM1, PRIM2, PRKAA2, PRKAR2B, PRKCB, PROCA1, PRODH2, PROS1, PROZ, PRR11, PRR15, PRR15L, PRR18, PRR19, PRR36, PRR5L, PRR7, PRRT3, PRRX1, PRTFDC1, PRUNE2, PSAT1, PSMC3IP, PSMD4, PSMG3, PSPH, PSRC1, PTGDR2, PTGER2, PTGES, PTGFR, PTGIR, PTGIS, PTGR3, PTGS2, PTH1R, PTH2R, PTK7, PTP4A3, PTPN14, PTPN3, PTPRD, PTTG1, PWWP2B, PXDC1, PXMP2, PYCARD, PYCR1, PYGB, PYGO2, PZP, QDPR, QPCT, QRICH2, QTGAL, RAB11FIP4, RAB24, RAB34, RAB3B, RAB3C, RAB3D, RAB6B, RACGAP1, RAD51, RAD51AP1, RAD54B, RAD54L, RAMP1, RANBP17, RANBP3L, RARRES1, RASD1, RASD2, RASEF, RASGEF1A, RASGEF1B, RASGRF2, RASGRP4, RASL10B, RASL12, RAVER2, RBIS, RBL1, RBM24, RBMS3, RBP4, RBP5, RBP7, RCAN1, RCL1, RDH16, RDH5, RDM1, RECQL4, REG3A, RELL2, REN, RET, RETREG1, REXO5, RFC4, RFX5, RFXANK, RGMA, RGN, RGS18, RGS5, RHBDF2, RHBDL1, RHBG, RHCG, RHEX, RHNO1, RHOB, RHOBTB1, RHOF, RHPN1, RIBC2, RIDA, RIMS3, RIPK4, RIPOR3, RMDN2, RMI2, RNASE4, RNASEH2A, RND1, RND3, RNF125, RNF144A, RNF152, RNF157, RNF180, RNF24, RNF43, RNFT2, ROBO1, ROR1, ROR2, RPL22L1, RPL36A, RPL39L, RPL8, RPS6KL1, RRM2, RSAD2, RTKN2, RTL10, RTL5, RTN2, RUNDC3B, RUSC1, S100A1, S100A10, S100A14, S100A6, S100A8, S100P, SAA1, SAA2, SAA2-SAA4, SAA4, SAC3D1, SACK1D, SACK1H, SALL2, SAMD11, SAMD12, SAMD5, SAMSN1, SANBR, SAPCD2, SARDH, SATB1, SBF1, SBK1, SBSPON, SCAMP3, SCAMP5, SCARA3, SCARA5, SCGN, SCIMP, SCML2, SCN4A, SCN4B, SCP2, SCRIB, SCUBE1, SCUBE2, SDC4, SDK1, SEC24B, SELE, SELENOM, SELP, SEMA3B, SEMA3F, SEMA3G, SEMA4F, SEMA5B, SEMA6C, SEMA6D, SEMA7A, SEPTIN3, SEPTIN5, SERPINA1, SERPINA10, SERPINA11, SERPINA12, SERPINA3, SERPINA4, SERPINB8, SERPINB9, SERPINE1, SERPINE2, SERPINF2, SERPING1, SERPINH1, SERPINI1, SERTAD1, SERTM2, SEZ6L2, SF3B4, SFI1, SFN, SFRP1, SFRP4, SFRP5, SGCA, SGIP1, SGK1, SGMS2, SGO1, SGO2, SGPP2, SGSM1, SH2D3A, SH3PXD2B, SH3RF3, SHBG, SHCBP1, SHISA3, SHISA4, SHMT1, SIGLEC1, SIGLEC14, SIGLEC15, SIGLEC7, SIGLEC9, SIK1, SIPA1L2, SIPA1L3, SIX1, SIX4, SKA1, SKA3, SKAP1, SLAIN1, SLC10A1, SLC12A5, SLC13A5, SLC16A11, SLC16A2, SLC16A3, SLC16A4, SLC16A9, SLC19A3, SLC1A1, SLC1A3, SLC1A7, SLC22A1, SLC22A10, SLC22A11, SLC22A12, SLC22A15, SLC22A31, SLC22A4, SLC25A25, SLC25A47, SLC26A2, SLC26A6, SLC27A2, SLC27A5, SLC28A1, SLC29A4, SLC2A2, SLC2A5, SLC2A6, SLC31A1, SLC35D1, SLC35E4, SLC36A1, SLC38A2, SLC38A4, SLC38A5, SLC38A6, SLC39A10, SLC39A14, SLC39A4, SLC39A5, SLC3A1, SLC41A2, SLC44A5, SLC45A4, SLC46A3, SLC4A4, SLC50A1, SLC51B, SLC52A2, SLC52A3, SLC5A11, SLC6A11, SLC6A12, SLC6A8, SLC6A9, SLC75A1, SLC7A11, SLC7A2, SLC7A6, SLC7A8, SLC8A1, SLC9A9, SLC9B2, SLC9D1, SLCO1B1, SLCO1B3, SLCO2A1, SLCO2B1, SLCO4C1, SMARCD3, SMC4, SMG5, SMG9, SMIM14, SMIM24, SMPD3, SMPDL3B, SMYD3, SNAI2, SNAP25, SNCAIP, SNCG, SNORC, SNPH, SNRPB, SNRPE, SNX22, SOAT2, SOCS2, SOCS3, SOCS6, SOCS7, SORD, SORL1, SORT1, SOWAHA, SOWAHC, SOX12, SOX4, SOX6, SOX9, SP5, SPAG4, SPAG5, SPARCL1, SPART, SPATA18, SPATA21, SPATA25, SPATC1L, SPATS2, SPC24, SPC25, SPDL1, SPECC1, SPHK1, SPINDOC, SPINK1, SPINK5, SPINT1, SPIRE2, SPOCK1, SPON2, SPP1, SPP2, SPRY2, SPRYD4, SPSB1, SPSB2, SPTBN2, SQLE, SQSTM1, SRC, SRD5A1, SRD5A2, SRGN, SRPX, SRRM3, SRSF12, SRXN1, SSC4D, SSC5D, SSR2, SSUH2, SSX1, ST3GAL6, ST6GAL2, ST6GALNAC2, ST6GALNAC4, STAB1, STAB2, STARD5, STC2, STEAP3, STEAP4, STIL, STK39, STMN1, STMN2, STMN3, STOX1, STPG3, STRIP2, STX11, STX1A, STXBP4, STXBP6, SUCLG2, SUCNR1, SUCO, SULF1, SULT1A1, SULT1A2, SULT1C2, SULT1E1, SULT2A1, SUSD4, SVEP1, SYDE2, SYNE1, SYNGR1, SYNPO2, SYP, SYTL5, TACC3, TACSTD2, TAFA5, TAFAZZIN, TAGAP, TAPT1, TARBP1, TAT, TBC1D16, TBC1D31, TBKBP1, TBX15, TBXA2R, TCAP, TCF19, TCF21, TCF3, TCIM, TCOF1, TDO2, TDRKH, TEAD2, TEDC2, TEK, TENT5A, TENT5C, TERT, TESC, TESMIN, TET1, TF, TFAP2A, TFF3, TFPI2, TFR2, TGFBR3, TGM3, THBD, THBS1, THBS4, THEM5, THRSP, THY1, TICRR, TIGD1, TIGD5, TIGD7, TJP2, TK1, TKFC, TKT, TLCD1, TLCD4, TLCD5, TLDC2, TLE6, TLR3, TLR4, TLX1, TM6SF2, TMC4, TMC5, TMC7, TMED3, TMEM106C, TMEM119, TMEM120B, TMEM132A, TMEM150B, TMEM154, TMEM164, TMEM178B, TMEM198, TMEM200A, TMEM201, TMEM220, TMEM25, TMEM266, TMEM45A, TMEM47, TMEM54, TMEM74, TMEM74B, TMEM79, TMEM81, TMEM82, TMEM98, TMIE, TMIGD3, TMPRSS2, TMSB10, TNFRSF18, TNFRSF19, TNFRSF25, TNFRSF4, TNFRSF9, TNFSF11, TNFSF15, TNFSF4, TNN, TNXB, TOMM40L, TONSL, TOP2A, TOP6BL, TP53I3, TP73, TPM2, TPPP2, TPX2, TRABD2A, TRAF2, TRAF5, TRAIP, TREH, TREM2, TRIB1, TRIM11, TRIM16, TRIM31, TRIM45, TRIM59, TRIM6, TRIM65, TRIM7, TRIM71, TRIP13, TRNP1, TROAP, TRPC6, TRPM8, TRPV4, TSACC, TSC22D2, TSEN54, TSLP, TSPAN10, TSPAN15, TSPAN5, TSPAN7, TSPAN8, TSSK6, TTC13, TTC36, TTC39A, TTC39B, TTC9, TTK, TTLL4, TTPA, TTR, TTYH2, TUBB4A, TUBE1, TUBG1, TXNRD1, TYMS, TYRO3, UAP1L1, UBD, UBE2C, UBE2S, UBE2T, UCHL1, UCK2, UCN, UGP2, UGT1A1, UGT2A1, UGT2B10, UGT2B11, UGT2B7, UHRF1, ULK4, UNC119B, UNKL, UPK3A, UROC1, USH1C, USH2A, USP21, USP38, USP49, USP54, VAMP1, VANGL2, VASH2, VAT1L, VCAN, VEGFD, VIPR1, VKORC1, VLDLR, VMO1, VNN1, VNN2, VPS45, VPS72, VSIG10L, VSIG4, VWF, WDHD1, WDR62, WDR72, WDR76, WDR97, WEE1, WFDC1, WFS1, WHRN, WNK2, WNK4, WNT11, WNT4, WSCD1, XDH, XRCC2, XRCC3, YBX2, YEATS2, YJEFN3, YPEL2, ZBED8, ZBTB12, ZBTB21, ZC2HC1C, ZC3H3, ZCCHC24, ZDBF2, ZEB2, ZFP1, ZFP36, ZFP36L1, ZFP41, ZFPM2, ZG16, ZGRF1, ZHX1-C8orf76, ZIC2, ZIC4, ZIC5, ZKSCAN3, ZNF213, ZNF219, ZNF233, ZNF239, ZNF251, ZNF285, ZNF296, ZNF300, ZNF320, ZNF382, ZNF385C, ZNF43, ZNF431, ZNF467, ZNF517, ZNF530, ZNF541, ZNF57, ZNF572, ZNF580, ZNF581, ZNF605, ZNF607, ZNF618, ZNF648, ZNF681, ZNF692, ZNF696, ZNF703, ZNF71, ZNF711, ZNF714, ZNF726, ZNF738, ZNF775, ZNF793, ZNF813, ZNF83, ZNF85, ZNF93, ZP3, ZSCAN16, ZSCAN31, ZSWIM5, ZWINT
